Gene lists read by software from the paper's tables and supplementary files (Rummagene). Names were converted to human gene symbols, whatever the organism studied; row order is not kept.

Genes (31): APOBEC3A, APOBEC3B, AXL, GAS6, GPX4, GSR, GSS, GSTA4, GSTCD, GSTK1, GSTM1, GSTM2, GSTM3, GSTM4, GSTO1, GSTO2, GSTP1, GSTZ1, MGST1, MGST2, MGST3, POLE, POLE2, POLE3, POLE4, POLH, POLI, POLK, POLQ, RAD18, REV1
Column: cancers-16-01001.nxml-Table_1-Unnamed_0

Paper: PMC10930612
